Paper: PMC6249203 (part 2 of 2)
Gene lists read by software from the paper's tables and supplementary files (Rummagene). Names were converted to human gene symbols, whatever the organism studied; row order is not kept.

Column: 41598_2018_35506_MOESM4_ESM.xlsx-Array_refFlatgenes-refFlat_gene
Caption: cultured to higher passages we could not observe any CNV differences during passaging (File **S3**)  File S3
Genes (2151): TLE4 CYP27B1 CS KCNT1 CNOT2 LDHB ITPR2 PTPN3 LMNTD1 HAUS1 MTCL1 TMPO SEH1L ADNP2 PRICKLE1 AKAP17A ALKBH2 HSDL2 RAB40B USP38 RBMY1D RESF1 DHX37 AFG3L2 POLR3B GRIN3A MCRIP1 VAPA EPB41L4B BICD1 RPRM CDK17 WDR31 CDK2 SCAI ESCO1 SLC39A5 ENDOG SPX AVIL RPLP0 SYK RASSF3 ENTREP1 CAVIN4 BIRC5 HOXA10 C12orf71 GRIN2B CCDC92 PSMA8 STARD6 OR2K2 RPTOR SOAT2 P2RX2 VAMP1 GNAL ANKRD52 P4HB NDUFV2 ASMTL HOXC12 POP5 S1PR3 WDFY3 SCAF11 FAM186A TXNRD1 ACTL7B LYZ CHRAC1 DEFB124 DPY19L2 EPB41L3 SDS PKP2 KANSL2 DLG2 NEMP1 PRRX2 LTA4H ST8SIA1 AQP4 ZBTB6 FOXS1 SERPINB4 FCN1 IL26 COL27A1 TK1 CCBE1 DYNAP ADIPOR2 CDK5RAP2 EID3 ASMT ZNF705A PTPRG LRRC23 NDC80 LMX1B OR1J2 TMEM210 MUCL1 BAZ2A PHF2 VPS13A NIBAN2 UTS2R RNF41 CLEC12A OR1L3 KLRC4 SPIN1 DDX11 ZDHHC12 IER5L PTPRQ KLRG1 MAP3K12 SPACA9 LRIG1 NXPH4 OR10A7 OBP2B DIABLO SLC41A2 LHX3 DENND3 RNF152 RILPL1 CKS2 DTX1 CEP78 SLC34A3 UGCG MORN5 ASCL1 AUTS2 KRT7 AQP2 TSPY1 ATP9B HECTD4 CDY2A PDE1B C21orf58 MON2 MIB1 ANKRD12 SEMA6A APPL2 OAS2 BCL6 WNT5B MANSC4 ABITRAM C3AR1 PUS7L ITGA5 TAS2R50 MARCHF9 SMAD2 ABCA1 C9orf153 TMEM245 DSC2 YBX3 TESPA1 KCNC2 LRRK2 PIAS2 ZNF236 CFAP95 TJP2 GPRC5D TSPAN11 NCAPD2 KRT73 ADGRB1 SHMT2 MYL12A AMHR2 CTIF GOLGA1 ZNF84 GPR162 OR1Q1 TXN PTPRO PDE6G ADAMTS13 OR13C5 LPCAT3 FKTN MVK METTL4 DDN NTS HOXC6 ACTR6 SLC45A4 SPIRE1 KRT84 ANO2 OR10AD1 PRY CCER1 ZNF521 HSBP1L1 HOXC8 CLIP1 ANGPTL2 ARHGEF25 KRT8 PDCL CSAD TRAF2 DHH ZSCAN30 P3H3 SERPINB11 RAB12 LRRC8A WBP11 SUSD3 EEA1 SLC31A2 MRPL14 NANOG TRAF1 NUTM2F DEPDC4 BIN2 GNS AMBP FREM3 TSPAN19 TWF1 RHOF ZCRB1 CYSRT1 ANKRD13A PRPF4 TSPAN8 SPATA31D3 RBM19 CACNA1C PPFIBP1 GAPDH PPM1H SMCHD1 SELPLG PRELID3A CTSL NANS STAT2 LCN9 AGAP2 PGS1 ALG10B DSC1 CABP1 RASAL1 PLPP7 CLEC4A KLHL42 TRAPPC8 LRRC30 ELAC1 KNTC1 ACADS STXBP1 TBC1D2 SDR9C7 CPNE8 KCNA1 CHMP6 TDG CDH7 BCL2L14 LDLRAD4 TCTN2 KLRF1 KLRK1 ST8SIA5 GABARAPL1 GCNT1 SEC14L1 CBX2 ORM1 ZCCHC2 MBD6 POC1B-GALNT4 MEGF9 KIF27 FTCD PRRC2B ROBO2 PTHLH MYOM1 C8orf76 KRT3 ZBTB39 HIP1R ZNF268 TMEM119 DNAJC25-GNG10 ASPSCR1 EHMT1 EDF1 ZFY C12orf56 A2ML1 GLE1 RAD23B MBD2 RPS4Y1 FGFR1OP2 BAIAP2 TAL2 SLC2A8 RDH16 SUOX OR6C6 RAB35 CCDC91 AOPEP ZMYND19 ANKRD33B DAZ4 AICDA METTL1 L3MBTL4 CERCAM OBP2A WNK2 SYNGR2 SH2B3 ELK3 RBBP8 WNK1 C18orf54 TMEM120B FPGS RALGDS SPRYD3 EP400 GALNT6 FZD10 DAZ1 MANSC1 OR6C68 CD4 GAREM1 GCN1 MYL2 NINJ1 REXO4 MAPK4 H4C16 PCED1B SACK1A ORM2 WNT10B LCN10 TMSB4Y IL9R LAMC3 FAM222A GYS2 CAMK2G GATA6 PPP1CC GTSF1 BEST3 PFKM OR5C1 HEXD BCAT1 OR1B1 RILPL2 LRP1 NIPSNAP3A ENG CERS5 PAWR IKZF4 ASTN2 MMP19 ASXL1 MGST1 ROR2 PTPN11 RABGAP1L PLAU FKBP11 ANKRD62 ETFRF1 ORMDL2 PTPDC1 TSPY8 ZNF79 PTGDS DOLPP1 FOXN3 SPMIP11 CLIC3 HNRNPK CNPY2 GLT6D1 BPY2C PIP4K2C SCN8A SPPL3 C5 ABCC9 ERC1 ANKRD30B ODF2 TAS2R42 A2M ADCYAP1 PSMB7 PDRG1 TNFRSF1A RFNG KRT2 CLUL1 SURF2 GALNT12 CENPX PPP1R1A MACROD2 SLC15A4 RAB3IP PDE4D TMPRSS12 MGAT4C SART3 KITLG PPP2R3B POC1B UAP1L1 PLAGL2 OR2AP1 DDX54 CAPZA3 C22orf31 TMEM263 ORAI1 ANP32D PEBP1 RFX4 COL15A1 TPCN1 ZNF24 OASL IRAG2 NACC2 UCK1 CBX4 ARID2 SLC38A1 CAPN11 PPFIA2 WDR45B RHNO1 HMGN5 DOLK MYRFL NINJ2 USP20 RABEPK MMP17 DCLK2 DNAJC25 NUP214 RABGAP1 FUBP3 SEC61B SLC38A2 SYT4 PRB1 ASB6 IPPK PTGR1 ALPK2 CDH2 RBMY1B DSEL ROPN1L TUBA1A SURF4 CD9 TNFSF8 INTS13 FGD4 H2BC11 ME2 TRIAP1 PPTC7 SINHCAF TNFSF13B HOXA7 KRT86 GALNT1 PUS1 HMSD RABL6 OAS1 SERPINB13 TTC16 NOXA1 HCAR3 DNM1 MSRB3 AGAP5 ZNF750 GFM1 STPG3 COL22A1 TYMS GDF11 EIF4B CFAP157 AKNA CTNND2 SRRM4 PVALEF ARPC5L DKK1 TMT1A NABP2 RBMY1A1 CLEC7A TGIF1 TNR KRT6C METAP2 PTRH1 PRKN SLC39A6 TMEM38B PLCZ1 RBFA ZNF397 SLC38A4 LIN7A MYBPC1 LSS SOCS3 CORO2A TM7SF3 GRP OVCH1 ECM2 PAPPA CLEC4D TMEM116 HNF1A TIGAR KRT75 AGTPBP1 TAS2R31 RFC5 PTGS1 SERPINB12 CTNNA3 TTLL11 GIT2 SETD1B LACRT ESPL1 CCDC62 IPO8 GNA14 GTPBP6 TM9SF4 ANAPC11 PLBD2 AARS2 BCL2L1 NARS1 TSPY3 ECPAS PIERCE1 LCN6 RAB21 CENPP IL22 TMEM250 AJM1 INO80C ALX1 CFAP251 CIMIP2A PARD6G ENTR1 TXNL4A ABCB9 FN3KRP RBP5 SS18 CEP76 VAV2 CEMIP2 PTGES2 VSIG10 GLTP DCC TCTN1 FRS2 ZDHHC17 ANP32B RARG GNPTAB BARX1 RITA1 FOXB2 CANT1 SLC31A1 PCBP2 MBP ZNF26 EMP1 IAPP GATC LPAR5 LIG4 FBXW8 MPHOSPH9 TAS2R20 SERPINB2 CCDC137 OR1L6 ATAD2 C8G PPP3CB SENP1 TMEM52B NRG1 ZBTB26 POMT1 HVCN1 LPAR1 CD163 TIMP2 LAMA3 SEPTIN9 PALM2AKAP2 TUBA1C KICS2 GLT1D1 RPAP3 GUCY2C GNAQ ABHD17B PRB4 KREMEN1 KRT1 RORB MMS22L OR1N1 FAM78A GDF3 AACS ZNRF3 GAB1 SLCO1C1 DDX53 PAH SPATA31D4 FBXW2 OR1J1 DRC2 DUS1L RNMT TLE1 DRC5 CEP192 MAPRE2 SP1 TSPY4 P2RX7 TEX48 LMAN1 FMNL3 CEL PSMD9 NDUFA8 CRLF2 C9orf40 MYMK POU6F1 DYRK2 GDA KLHL14 DCP1B STAC3 ACRBP COQ5 SLC2A6 UTP20 RAP1GDS1 HCK DMD KLF4 TPGS2 MEX3C SLC29A1 FOXM1 TTLL9 KLRC4-KLRK1 UQCC6 CCDC183 GRIN1 SETBP1 GAS2L3 HELB LAMA1 KYAT1 SYCP3 CD69 TOR2A MTERF2 NFATC1 RBM18 MOCOS UTY HCAR2 RPL6 PAEP USP5 NTN4 HSFY2 ZNF483 GLI1 ST6GALNAC6 BBLN BHLHE40 CBX5 DAZ2 SOCS2 TRPM6 NOTCH1 FOXK2 DOK6 CBLN2 FAM120A PGAM5 ONECUT2 PIANP LYLDT1 KERA GBGT1 ICOS CLEC12B CFAP53 NDUFAF8 ATP8B1 FOXE1 CTDP1 TTR MLF1 COXFA4L2 KDM5A CUX2 PRKAG1 GALNT4 BRD3OS GALNT8 COX6A1 SLC16A7 ATP5F1B MC4R CLSTN3 CHEK2 NECAP1 NUAK1 H2AJ CCDC180 SLC35G4 POLE3 SMARCA5 CD163L1 PTPRM RIMBP2 NTF3 GLIPR1 PRKG1 NR4A3 AMN1 RORA GLIPR1L2 NAA25 NAIF1 ITGA7 RNFT2 CYLC2 ANKLE2 ERP44 PYM1 TSTD2 DENND1A ZFAND5 GXYLT1 OR8S1 IKBIP TIMELESS DTX3 MGP TBC1D16 OLFML2A SLC48A1 PMPCA SLC66A2 XKR7 CDH20 RPL7A VCL C9orf57 PTPRB NPTX1 SPATA31C1 GGTA1 TPH2 HSCB EIF4A3 MORN3 SPRYD4 RGS3 PYROXD1 SERPINB7 KLHL32 DPPA3 AQP6 TUBB6 WNT1 SKOR2 SEL1L2 PKN3 AVPR1A TSPAN10 TAOK3 SEMA4D OSBPL8 H2BC12 APOLD1 FBXW5 DIPK1B DSC3 SHC3 KCNA5 CD7 SPATS2 DCN SIGLEC15 TOR1B NCKAP5L COL6A2 SLC27A4 IFT81 FASN DIP2B NAALADL2 TUT7 NANOGNB KRT80 MAP1LC3B2 MRO RBMY1F MAMDC2 ENDOU RHEBL1 PHF19 MEP1B YEATS4 NMRK1 DPP10 SMARCD1 STAT6 POFUT4 SNX30 PPP3R2 IL23A COX4I2 SNRPF CAMSAP1 OR1L1 DUSP16 KRT71 ING4 GOLT1B NOC4L SPIC CDY1B CDY1 CEP131 ROCK1 TAS2R8 PRPH DPM2 PA2G4 KRT76 NOP2 TARBP2 PLXNC1 SLC35D2 KDSR INPP5E MAFG GPR20 INIP QSOX2 OXLD1 LIMA1 GPD1 TMOD1 RFK COLEC12 LIPG NDST2 IL31 NR2C1 KRAS TFCP2 PTPN6 HOXA3 CEP295NL TAF4B COPZ1 CHST9 HOXC9 NOL4L CRY1 TAPBPL DUSP15 FECH MDM2 CCDC63 KRT74 ABHD13 CCDC102B TRPM3 CFAP73 DNAI7 PITPNM2 NR5A1 PRH2 INHBC TMC1 IER3IP1 WDR5 ACVRL1 STX17 SMIM10L1 C12orf60 MRPL50 H4C9 ART4 NETO1 SSPN TEPSIN BSPRY AQP5 ARL1 SEC16A PRKAB1 ZNF140 UBC COPS7A PRIM1 KDM5D GALR1 SAPCD2 DNAH10 C1QL4 DAZ3 GOLGA3 SLC6A15 NPLOC4 PZP MYADML2 FAM163B BAHCC1 TUBB4B TMEM132C PRMT8 PPP1R26 FAM135B LCN2 MYF5 TIMM21 PFDN5 MBD1 GOLM1 ANAPC7 FERRY3 PTPN2 KATNAL2 LEMD3 ASS1 ALG2 ZC3H10 OTOGL CRAT WHRN IMMP2L MLXIP PHLPP1 FOXD4L5 RAP1B EXOSC2 FOXD4L3 AEBP2 WIF1 MARCHF6 CSTF2T TMEM268 SMC2 KLRB1 ACTG1 CDY2B SMAD7 LALBA TMEM252 GTF3C5 MYL6 NR1H4 TSPAN9 GPR107 AKAIN1 CEP83 CCDC57 PTGES3 SH3GLB2 GTF2H3 PTCHD1 TEX19 PTAR1 GPR19 NAB2 IRAK3 KCNH3 FNBP1 CMAS CD63 SLC17A8 SRY MRPL51 NFIL3 MCRS1 NFE2 HSFY1 NOL4 ALDH1L2 FKBP4 SERPINB10 TMEM132B POLI KRT85 C12orf75 MRPS14 ZNF367 PTP4A3 INHBE OR6C70 CETN1 CCNT1 UNC119B GARNL3 DIPK1C PMCH DDIT3 B4GALNT1 MAPKAP1 CDKN1B ACSM4 LRP6 TNS2 MVB12B MPPE1 SPTLC1 NALF1 HOXC11 RASSF9 RMC1 SLC35B2 LUM FBXO21 ATF7IP SHOC1 LRIG3 MIP RSRC2 IQSEC3 RIMKLB YBEY RBFOX3 PRB2 CHPT1 CDK13 ATF7 TMEM63B ATG101 TAS2R10 ZCCHC8 COX14 CLEC4E HMCN2 DDX51 TMEM151B DYRK4 CACNB3 CTNNAL1 SURF6 CACYBP C9orf50 SMCO3 GAPVD1 CFAP54 SLC2A3 RNF20 SLC5A8 WDR38 SKA1 COL5A1 ETNK1 MRPL42 RAB5B SOHLH1 NAP1L1 TRAFD1 KCNJ8 TLR4 OR1J4 SMAGP ATP5MC2 PEX5 TAFA2 RNF208 SLC11A2 CALCOCO1 PPP4R1 LOXHD1 FAM90A1 SNRNP35 ATP5F1A ASIC1 ZNF407 ATP23 SPATA31D1 SUSD1 APOF FGF6 CAMKK2 RNF125 PPP1R27 HOXA9 TSPY10 PLPPR1 OR13D1 LRRC43 SLC35E3 MC5R IRAK4 USP54 SLCO1B1 TDRD7 PIP5KL1 TAS2R43 RNF224 OR13F1 TBC1D15 RACGAP1 SLC6A13 FBP2 MALT1 VCX LRRC10 WSCD2 RNF138 DSG1 DEFB123 ZNF891 HDAC7 IL40 KRT83 CSRP2 SPOUT1 THAP2 LGALS3BP CYBC1 SMIM21 C12orf42 KRT82 C9orf43 BORCS5 SEC24C PNPLA4 BPY2 TUBA1B SLC25A10 TAS2R7 MYMX OSTF1 BCL7A TGIF2LY TEAD4 MTRFR NELFB IGF1 ADCY6 GREB1L CABYR GLIPR1L1 STPG2 FOXN4 MASP1 PRH1-TAS2R14 TMC6 NELL2 FOXD4L6 LRRIQ1 CD99 PMAIP1 OR6C76 BRAP MYLK2 TMT1B DAPK1 KMT5A SLC44A1 ALYREF SSH1 H2AC11 TULP3 CD24 OGFOD3 DEFB115 SGSH GALNT9 TAS2R30 FAM234B REDIC1 SBNO1 PARPBP NPFF ELP2 TAS2R19 NAV2 PHLDA1 LMTK1 IMPA2 DDX55 RC3H2 ANXA1 LMBR1L MED27 ULK1 PHC1 MYL12B BLOC1S1 HOXA6 ZNF385A SLC16A3 ZNF618 CCDC77 CSNK1D PXN WWOX ARL16 PHYHD1 ZC3H8 SDSL CDK2AP1 VAMP7 TMED2 EXD3 USP30 HAL KRT81 C12orf43 KCNK9 STRBP PARP11 OR1L8 MYO5B DEFB116 TRMO MSANTD3 ENO2 TMTC3 LPIN2 OSBPL1A TBX3 HABP4 PIK3C3 ZBED1 ZNF510 RND1 FLRT3 KRT79 HOXA5 PRR13 SLC61A1 GPR21 LRRC26 SWI5 SECTM1 DAB2IP BPY2B OR6C65 LXN EPG5 DDX3Y PRDM4 ABO LETMD1 TMEM200C ACKR5 EPS8 CDH13 OR13C4 ALAD PNPLA7 STK38L ZNF740 BLTP3B ZHX1-C8orf76 NUP107 SAXO6 ANAPC5 RDH5 GLS2 SARNP BAAT TCHP TMCC3 FAM120AOS TAMALIN HEMGN STKLD1 TRUB2 ABCA2 CORO1C CDC5L FBRSL1 NARF PCSK5 ANAPC2 LCN8 GPSM1 LCN12 FAIM2 TSPAN5 HDHD3 RALBP1 MED22 TNRC6C PARD3B SRGAP1 AGO2 ATP6V0A2 LLPH RARRES1 SLC38A10 NOL8 BRD3 KRT6B HOXC13 FSCN2 TMEM87B LARP4 GSG1 CACFD1 UNG TSFM MYOZ1 ENOSF1 CABLES1 ERP29 ZFC3H1 TMEM233 PGAP4 ADGRD1 TRAPPC9 ANXA2 DYM TMEM117 TBCD ETV6 MRPL41 UBQLN1 IGFBP6 PWP1 C2CD5 SPRING1 NEGR1 CTAGE1 BICD2 RNF34 ZNF641 IDNK PAXX YAF2 PIEZO2 APBA1 STOM DDX31 RPS26 GSN DNAJC14 TPI1 SCYL2 HRH4 KIF3B RAD9B CNDP2 HCFC2 ACTL7A ARHGAP9 PRDM12 PRSS16 PGM5 CTLA4 MRPL12 MED13L USP14 COL2A1 RPL41 VEZT CD27 SPATC1L CMKLR1 KRT72 HSD17B6 NR4A1 DAO KRT18 MLEC ZBTB7C APOBEC1 KRT78 PTK2 LRSAM1 ATP2B1 SCARB1 MAPKAPK5 NAV3 ATP6V1G1 TSPY2 PSMD5 OR10P1 STX2 KLRF2 OR1K1 CTDSP2 RLIG1 DSG3 EEIG1 ENTPD2 BICDL1 PRXL2C ALDOB SPATA31C2 NCKAP1L IMPACT SPATS1 USP44 VPS4B NUTM2G TRIM14 NACA RTTN PHPT1 MYF6 ATXN2 CLEC1B TBC1D13 SECISBP2 CCDC40 HCAR1 C9orf152 ZNF519 NSMF FGF23 PRKACG THOC1 RASEF PDE3A ZNG1F ACAD10 PCYT2 RPL12 RAX EEF1AKMT3 LCN15 OR6C3 NEK6 TAC3 INVS PSAT1 TXNDC2 ZNF10 FOXJ2 NT5DC3 FXN SNRPD1 FOXP2 ZNF189 FBLN7 PLEKHG6 SLC4A8 EPYC ATN1 CELF4 MDFIC POTEC CARNMT1 TPRN CHST11 ADAMTSL2 LAG3 CLEC2D NIPSNAP3B ZHX1 TRIM32 KCNA6 PIGN LCN1 ZNF396 REM1 PAN2 GPS1 NOTUM CDC14B PTPA FIGNL2 TBC1D30 SMARCC2 AMIGO2 LRRC45 PTGES H3-5 YARS2 OR9K2 PTPRR NCOR2 DTNA PDE6H NAPG TESC PIK3C2G NTNG2 GTF3C4 KIF5A TMTC2 ITGB7 SLC28A3 ABL1 KIF12 SLCO1A2 SYT10 SST TBK1 CKAP4 C9orf85 B4GALT6 DBH BCL2 DNAH17 H1-7 OR6C2 USP15 FAR2 AK1 SFSWAP RBMY1J NTMT1 WDR7 AMELY SLC25A3 AAAS CNTRL ASCL4 RNF183 PXMP2 AMDHD1 PBX3 AK8 ZNF532 URM1 LHX2 CCDC68 TTC28 CD226 CSMD1 ST6GALNAC4 ACSS3 MRPS35 CDH19 TMBIM6 GPR84 KRT5 OR13C3 FCN2 ANKS1B CNTN1 ERBB3 HOXA11 HPD BOD1L2 HEBP1 ZNG1E VCY1B C12orf76 YES1 HMGA2 RAPGEF3 ZC3H11D MYO1A IFFO1 ZNF462 NFKBIE DDX47 OGFOD2 RBMS2 UBE2N CMBL HNRNPA1 ZBTB43 CHFR M6PR RIOK3 SLC71A2 SMUG1 PYCR1 VPS33A DDX23 CHD4 SLC46A2 SLC14A1 TMEM141 MIGA2 NFYB CCND2 CLEC4C CDK20 RAC3 FRRS1L SSNA1 FANCC CXXC1 RAPGEF1 ENPP7 LHX5 SPTAN1 BRINP1 TAS2R14 CLEC9A CLEC6A FGD6 FOXD4L4 NAA35 PCDH11Y SLC25A6 CIZ1 TSC1 CCT2 RIT2 MAN1B1 ZBTB34 ISCU SLC26A11 GRID2 CSF2RA XBP1 DEFB121 MRPS2 NCBP1 GPN3 FHOD3 NUP188 TRHDE GNG10 EIF2B1 ERP27 RIC8B RASSF8 KCTD1 RFLNA MYO16 NDUFA12 KIAA1328 ST8SIA3 ELOA2 CYB5A FBP1 RAB31 NOPCHAP1 CHCHD1 P2RX4 PLCXD1 PRY2 POM121L2 STYK1 OR6C74 ID1 TBX5 SOX5 TGFBR1 MMAB FRMD3 SCNN1A KSR2 KLRC3 OLFM1 ZBTB14 SRSF9 SLCO1B3 IARS1 WASHC4 SET POFUT1 MCM3AP NEUROD4 EMILIN2 SLC25A25 ARHGDIA TMTC1 OR13C2 NEDD1 FKBP15 SLC14A2 KLRD1 RNF213 AGPAT2 ALG10 KCNMB4 PRR4 C12orf57 RELCH SLC6A12 DAP TAS2R9 MED21 LTBR CCDC38 FBXL14 SETX SNTG1 RPS4Y2 MAMDC4 NTRK2 PPP6C STAB2 EIF1AY RTP4 RPH3A XPOT FIBCD1 BBS10 CPM SLC25A26 ANKRD29 OLR1 TSPAN31 METTL25 NEDD4L SUDS3 CLEC2B DSG4 BTG1 KRT4 VRK2 PIP5K1B ABCD2 DGKA ALDH1A1 BHLHE41 TMEM106C TWSG1 FGD3 SYT1 CYTH1 LCNL1 MROH5 CAPRIN2 ERCC6L2 BRWD3 ITFG2 NOS1 MFAP5 VWF LRTM2 ENGASE POLE PLEKHA5 PLA2G1B DRC10 EMG1 E2F7 ASPN MLF2 CRACR2A KLF9 PDZRN4 ERGIC2 ACAA2 TNN HSPA5 TCF4 SH2D3C VPS29 ATP2A2 GADD45G CACNA2D4 OS9 APAF1 GPC6 LRBA FAAP100 DHRSX PPHLN1 ZSWIM8 MUSK DCTN2 MAGOHB C9orf78 TMBIM4 KRR1 NDUFA9 PIWIL1 SLC2A14 DEFB118 RBMY1E ZNF484 TPX2 LRCOL1 CCDC60 GPRC5A TENM4 DERA RERGL OR6C75 SMC5 SYNPO2L GLT8D2 DNAJC22 RALGPS1 ELP1 PLEKHG7 AIF1L ARPC3 FUT7 SLC25A52 GOLGA2 AKAP12 VPS13B CSRNP2 SPSB2 DIRAS2 GABBR2 ARHGAP28 QRFP PMEL DYNLL1 SIRT7 TMEM132D RXRA SMCO2 FN3K DCD CCDC178 TMEM203 USP9Y FAABTP ANO4 NUDT4 SERPINB8 OAS3 C1QTNF1 ZC3H6 KLRC2 ZNF516 OMD RMI1 CCDC117 RPL35 ASB8 GAS1 GARIN6 GAA HOXC4 AKAP3 TEX10 LHX6 PRUNE2 C18orf63 NLGN4Y VCY TTC39C VPS37B CRB2 MIMS1 NRARP DBX2 HOXA4 TNFRSF11A ZER1 PTMS RPL17 ZNF664-RFLNA RXYLT1 EGFL7 OR6C4 NUP37 ENDOV KIF21A METRNL SURF1 WSB2 DPH7 DPP7 DYNC2I2 CEP290 LMO3 TCP11L2 TOR4A GFI1B ARK2N RAB14 KDM2B CIT GKAP1 KCTD10 MUC19 USP36 TXNDC8 HSP90AB1 PSTPIP2 FICD BCDIN3D ATXN7L3B ZNF605 CBX8 ZNF883 SALL3 CCDC184 BRI3BP SPATA31E1 TTF1 CCDC59 NR6A1 NPC1 OR1L4 NPB QNG1 RPL17-C18orf32 LRP1B CAND1 PRH1 SHOX DNM1L TBL1Y ARHGDIB RTP2 ANKRD33 CFAP77 ARF3 HIGD1C RNF10 TMEFF1 GCGR MRRF COL6A1 DEFB119 CDCA3 OGN C1S ZNF384 ATF1 CACNA1B LGR5 RAB27B CCM2L RAD51AP1 TXNL1 HRK CARD9 C1RL HOXC5 HOXC10 OR1N2 TROAP ENTPD8 ABTB3 ANO6 KMT2D DUSP6 MERTK ACVR1B NUDT4B HOXA13 MSANTD3-TMEFF1 PHB2 SNAPC4 SVEP1 STRAP BARHL1 TSHZ1 KIAA0040 OR6C1 TAS2R46 COQ4 HGS CNDP1 SARDH AUH KRT6A CARD14 ARK2C RAD52 ZNF782 HM13 APCDD1 SERPINB3 FAM186B NDOR1 CIDEA ALDH2 ESYT1 C1R TNC PRB3 RAN SVOP TMC8 CPLX4 B4GALNT3 HDHD2 TOR1A XG PTCH1 TNFSF15 TMX3 CLEC1A COQ10A SLC15A5 PRPF40B MYO1H CDK4 ABHD3 C18orf21 DNLZ GRIP1 ZNF664 MSI1 PPP1R12A ANKS6 KIAA1958 P2RY8 C18orf32 SP7 ARL6IP4 MYG1 XPA BBS9 ADAMTS20 SERPINB5 TRPV4 SLC35D4 DAZAP2 UBAC1 NXNL2 REP15 DENND5B SMAD4 DCXR ETFBKMT CARD19 AFMID TAS2R13 ISCA1 SOCS6 ZNF169 IL3RA PABIR1 GNB3 OR13C8 RECQL KCNG2 TSNARE1 ASXL3 CLEC2A DRAM1 RPRD1A H2AC12 CDC26 KRT77 CELA1 QTGAL SLC8B1 DLGAP1 FBXO15 FSD1L CHMP1B PTGR3 PLBD1 B3GNT4 HSP90B1 DENR CPSF6 DSG2 BMAL2 NRIP2 HSPB8 KLRC1 SPRY3 PHETA1 PSMG2 VDR NPDC1 UBE3B SLC2A13 HSD17B3 CTSV PTBP3 MYL6B MC2R CAPS2 R3HDM2 SEC11C NCS1 IFNG SIRT4 TMEM235 ARRDC1 CRADD CREBL2 RERG CDK9 ACACB ICE2 ZFP37 FAM216A OR13C9 WASHC3

Column: 41598_2018_35506_MOESM4_ESM.xlsx-CNVkit_refFlatgenes-gene
Caption: cultured to higher passages we could not observe any CNV differences during passaging (File **S3**)  File S3
Genes (1578): OR4A16 BAGE UNC13C SLC7A3 SPAG11B ZNF708 POTEG PHEX TMEM31 RBMY1E GAGE6 PRR20D DDX53 OR2M7 RBM10 GAGE5 EIF3C SPATA31A5 SYTL5 CT47A7 PIAS2 ZNF41 CT55 OR4C5 PLP2 SLC35A2 FAM90A10 FOXS1 RASA4B TEX13A KRTAP7-1 KIR3DL1 GOLGA6C EDA ANKRD20A1 IL1RAPL2 PCDH11Y CNGA2 KRTAP1-1 KCNE5 CCZ1B RAI2 CYP2E1 OR4C46 OTUD5 MAGEA3 RUMY3 RBM41 MAGED4 HSCB ZNF580 SPIN2A MTMR1 FAM47A NAP1L2 ARAF KRTAP4-9 ZNF524 PRAMEF6 KRTAP1-5 DEFB115 MAGEA10 OR2T11 GH1 DCAF12L1 PRRG1 OR5AS1 ATL1 OR2T27 ZNF248 GOLGA8T USP54 CFP TBC1D8B IL13RA1 ZNF479 NBPF12 SLC9A7 HMGN5 USP9X ZC3H12B OR2T33 BRWD3 PRDM16 CFHR1 TBC1D3H FAM25C HTR2C OR4N2 GOLGA8K PRAMEF5 SPATA31A7 CAPN6 ZNF488 OR2T29 CT47A3 NBPF1 MAGEA12 GPR34 PHKG1 FOXR2 ZDHHC11B TCAF1 LILRB4 ZRSR2 SSX2B ERAS ATP11C S100G GLA FCGR2C RABGAP1L HTATSF1 MED12 ZXDB AMY2A YTHDC1 FGF16 NAA10 MRPL57 BPY2C KRTAP9-2 APOBEC3A_B TFE3 KRTAP2-2 SH3KBP1 HMX1 VPS13B AP1S2 BTNL3 KCNK9 KCND1 RPL36A ZNF837 GPR82 SLC25A14 PRAMEF33 KRTAP4-7 OR2AK2 PPEF1 XAGE5 TIMM17B ZNF275 ARMCX6 DIAPH2 TCEAL9 CNKSR2 PIGA SYT15 CFAP47 GAGE2C CDY2A TUBB8 TCAF2 POLR2J3 STK26 RTL5 TEX28 KRTAP6-1 CAMK2G SYAP1 DMRTC1 ZMAT1 ANXA8 BCAP31 FAM9A ZC4H2 ZNF33A NPIPB5 OR4A5 NSDHL ZNF727 ELF4 SLC26A1 TPTE2 CT47A1 DMRTC1B GNL3L OR14C36 TBC1D3L GDF2 TBC1D22A USP17L19 PUDP SATL1 FAM156A VCF2 USP17L26 USP17L11 SLITRK2 PPP1R2C ZNF10 FAM133A XAGE3 KIAA0040 CLDN2 OR2L5 PGRMC1 OR5T3 ARHGAP4 TMEM187 MORF4L2 CFHR4 PLP1 PTPN20 ACE2 GOLGA6D SUMF2 ANXA2 COX7B MTMR8 ZNF182 ESX1 APEX2 FAM199X ZNF100 TRAPPC9 KDM6A CT45A7 SAV1 TUBA3C MAOB PGA4 WNK3 TEX13C KRTAP2-3 KRTAP2-1 OR4K5 KDM5D KIR2DS4 MTM1 STEEP1 MBD3L5 CDX4 CBLL2 DAZ1 ZNF716 PABIR3 LILRA6 LOC100533997 OR2L13 TTN FAM86B1 FGF13 CLIC6 PLEKHM1 TMC6 OR2G6 RBMY1D NLGN4Y DUSP15 ADGRG2 GABRA3 OPN1MW2 C1GALT1C1 OR5L2 PRY KIAA1210 ANTXRL USP26 CHRDL1 APOOL OR11H12 MYLK2 KRTAP4-2 MTCP1 SPDYE2B DUSP21 STRC ZNF729 TRAPPC2 CENPI ZNF497 CCN4 TNRC6C ACOT9 TMSB4Y CDK5R2 FAM156B ZNF493 RBMY1B PLXNB3 CEP290 IL40 PLA2G10 RASA4 CSH2 CDY1 DHRSX VCX3A RIBC1 KRT33B PDPR DEFB105B TLR7 ARSH SPANXN3 YIPF6 CCDC160 KRABD4 RPL36A-HNRNPH2 UBE2NL POTEB2 PCSK1N FRG2C OR11L1 OTOA OR2T8 CFHR3 OGT ADGRG4 SBK2 OGDH HCCS POFUT4 OR2T12 KRTAP6-2 PDPN AMY1C SERF1A USP11 MMEL1 IDH3G PCDHA7 P2RY4 PTPRG DLG3 TSC22D3 MAP7D2 MAGED4B XPNPEP2 CCDC120 MAGEA1 MYC OR2T4 DGKK CACNA1B KRTAP9-6 MSL3 ANHX PRAMEF25 OR4C45 BRD4 OR4A47 RP2 KRTAP21-1 APLN MAGT1 SMARCA1 STS ZNF268 MMGT1 COX4I2 SPACA5 ZNF81 KRTAP20-2 TBC1D3 RHOXF1 VCY PDHA1 ZNF717 RNF128 COL22A1 STAC CHST7 NUDT11 NSF H2AP MRGPRX1 GABRE OR8K5 KRTAP9-8 CMC4 OR8J1 ASMT SPIN4 FRG2B OR2T1 FAM120C USP17L1 SMIM10 PCDHA5 PHF20L1 KRTAP9-4 OR5D16 NKRF SLC6A11 GAGE2B CACYBP RBP3 PRAF2 RIMBP3 SPANXN2 PHF8 LDOC1 AGAP9 SPACA5B ARL17A FUNDC2 CT47A10 GYG2 KANSL1 CSAG1 GRIPAP1 OR4F29 TGIF2LX SCGB1C1 NPIPB8 TBC1D3C ZFY USP27X ZNF711 KRTAP6-3 OFD1 KLHL15 SPPL2C SPANXA2 AMOT PRAMEF10 RAB9B OR2L2 PIM2 SMN2 FIZ1 ZNF185 AKAP14 CHCHD2 PTCHD1 GOLGA8J TCEAL8 OR11H1 POTEM USP9Y UTY GAGE12J OR4M1 POLA1 SERF1B DOCK11 PCDHA2 KATNAL2 RTL8A CXorf49B HS6ST2 POU3F4 XK RCAN1 STAG2 GPM6B MUC20 USP17L5 XG RPS4X WNT10A RPS4Y2 BEX1 ARMCX4 TTLL9 CITED1 H2AB2 OR5D14 NPIPA2 DEFB107B CTAG1B VANGL1 SSX1 GK KRTAP20-4 CD40LG PRAMEF19 ZDHHC15 EMD ARHGEF6 POF1B CLEC18A PRAMEF14 ZNF75D POTEC KRTAP21-2 SPIN3 MCTS1 CT83 KIF26A ABCB7 CHL1 H2BW2 MUC4 CASKIN1 XIAP GAGE12D TUBGCP5 LONRF3 CCDC22 LILRB1 CT45A1 KRTAP22-1 PRAMEF9 OR8I2 LUZP4 TBC1D3K PCDHA3 TAF7L NBPF6 OR2M2 CXorf66 OR8K3 KRTAP2-4 ZNF630 ENOX2 OR2T35 USP17L28 GAGE10 GPC4 OR4C12 PNMA6A ARHGAP6 PPP2R3B ZNF267 HS3ST2 MAGEB5 MCPH1 KRTAP21-3 KRTAP17-1 MAGEB18 PRAMEF8 PAGE1 FAM86B2 CT45A6 MBNL3 NONO WDR13 SSX4B PGA5 TSPY10 ANOS1 TSPY3 IL13RA2 L1CAM ZNF703 SRPX NPIPB4 SSX5 SPANXC LRBA XKRX MORC4 RAB39B VPS37C GAGE12B LPAR4 KRTAP20-1 PCDHA6 MAGEA11 TAF1 CXorf51A WWC3 EIF3CL PRICKLE3 ARR3 RSRP1 PRDX4 TNN LANCL3 GATA1 LAGE3 LRCH2 ZNF738 RPGR HSFY1 SSR4 SSX4 PSMD10 OR5L1 RTN4RL2 NPY4R ARMCX5-GPRASP2 ATP1B4 MAGED2 XAGE2 CT47A9 SMN1 SLC6A1 PCDH11X POTEB3 SYTL4 LXN GAGE2E CSH1 PRR20E OR4M2 SPANXD GPRASP1 PTPRT TIMM8A HSFX3 MKRN3 PABPC1L2A CDKL5 DEFB124 GABRQ GSTT2 NLGN3 CCL4L1 NPIPB6 MID1 FAM236B FTHL17 CUL4B OR4K1 MAGEC2 TP53TG3B DDX3X TRIM48 LGALS9C MAGEE2 NUP62CL XKR3 KRTAP3-3 OR2W3 MAGEC3 OR2T3 VSIG1 USP17L21 DEFB105A GAGE1 GAGE2A TRIM51 DHRS4 OR4Q3 GAGE12G REM1 DDX3Y SPATA31A6 NHSL2 MAGEA9B FRG2 SRPX2 IRS4 MAGEL2 GAGE12F GPR173 ZNF107 HDX NBPF20 GOLGA6L1 OR2L3 MAGEA2B ZMIZ2 UXT SH2D1A KRTAP4-3 NXT2 SOX3 KIR2DL3 MAGEB10 CDH13 KRTAP11-1 OTC H2AB1 DEFB116 PRAMEF22 PLS3 SLC25A43 OR5D13 CYLC1 OR5T2 EIF2S3 ZNF680 P2RY8 FAM9B CENPF PPIAL4E FREM3 NBDY HNRNPCL2 AMY1A FLNA UBE2A GAB1 DMBT1 MAGEB2 USP17L13 GOLGA8O FRMPD4 MAGEA2 PRAMEF18 VPS13C GSTT4 OR2M5 KIR3DL2 ZNF674 LOC102724197 KRTAP9-7 TRPC5 ARMCX2 SLC9A6 SH3BGRL ASB12 NBPF26 ZNF16 RSL24D1 LAMP2 SRY CHIC1 SMC1A TBC1D3E PCDHA9 TRAF7 UBA1 CXorf58 ZNF735 KIR3DL3 AMY2B ZNF705B TP53TG3C GTPBP6 KRTAP20-3 GLRA2 BAGE4 HEPH MYOZ1 CLDN34 SHROOM4 TP53TG3 PLCXD1 SASH3 OR2T6 BCL2L1 DEFB123 ACSL4 ARL13A TAF9B FAM25G HM13 PPIAL4F CLCN5 DCX POTEB OR2M4 KIF4A RAB41 BMP15 GDI1 TMEM255A ATP6AP1 CPAMD8 FAM9C PRAMEF26 TENM1 DGAT2L6 CDY1B LINC02210-CRHR1 SBNO1 RPS4Y1 TCEAL3 OR4S1 CD99L2 MIF PRAMEF17 PLAU KRT40 OR5F1 KRTAP4-12 PABIR2 PNCK NOAZFP RPS6KA6 FCGBP EFNB1 DCAF12L2 GAGE7 TSPY4 ZMYM3 PCDH19 SLC25A5 EDA2R GTF2H2C_2 OR4F5 GRPR MAGEH1 PQBP1 KHDRBS3 CCL3L3 NUCB1 MAGEE1 GDPD2 MAGEB1 DEFB103B DGKQ OR4C15 RARRES1 IQSEC3 ARMCX1 TENT5D ANKRD30A POTED DGCR6 GOLGA8G NPIPA3 FAM174A LOC391322 BRCC3 ZNF679 RBMX LRMDA IKBKG USP17L22 OR2T34 VAMP7 CDY2B TCEAL4 NXF2B KRTAP9-9 CSMD1 ZNF99 RUNX1 BPY2 DEFB109B KRTAP4-5 APOO TP53TG3D SLC6A8 OPHN1 PFKFB1 SAGE1 DCLK2 MAGEB4 TSPY2 HUWE1 TEX11 SUV39H1 GPR174 FCGR3B BCORL1 ALAS2 F8A3 CT47A8 RBM3 BAGE3 PAGE2 IQSEC2 MAGEB3 PRR20C TULP2 PAGE2B SYCE1 SPANXA1 CXorf49 PHF6 SPANXB1 KRT33A RTL4 BRS3 PRDM2 KRTAP4-6 OR8K1 RIPPLY1 OR4F21 OR4C3 TBC1D3I GAGE4 ZNF280C FANCB WWP2 OR2M3 GAGE12H OR4F3 PGA3 OCRL TTC34 TNMD AMMECR1 RTL9 OR14A16 KRTAP4-11 CLEC18B SLC25A6 CNTN4 CT45A3 NAP1L3 CHEK2 FHL1 DRP2 PPIAL4G CSAG3 DNAAF6 GAGE12C TMEM47 GLUD2 USP17L17 CT47B1 XIRP2 WNT6 CEP15 ASB11 HSFX1 NXF2 FGFRL1 NR0B1 USP17L27 TMSB15A RBBP7 GH2 GPR119 OR4C6 FMR1 SMS LAS1L RSPH10B NDUFA1 DKC1 USP17L29 OR4N4 FOXP3 KRT39 NUDT10 MID1IP1 VBP1 TRIM64C BEX2 SYN1 PABPC1L2B ARX ASB9 SUPT20HL2 PDZD4 IGSF1 NBPF14 CTAG2 ATG4A NALF2 FCGR2B TPTE TG TAFA5 SUPT20HL1 PPP3CB BTNL8 KIR2DL1 NOX1 CYSLTR1 GSTT2B CD99 OR1C1 SLA OPN1MW3 BMX SIGLEC14 KIR2DL4 IL9R TFDP3 AMELX KRT23 SPANXN1 TRIM49B PCYT1B WDR72 KRT34 IRAK1 INPP4B KLHL13 CT45A5 SH3RF3 TRIM58 ARPP21 SPAG11A FAM236A TRPC5OS ACTRT1 PRAMEF15 CLTRN MESP1 ID1 DEFB118 UPF3B DEFB104B G6PD ZNF25 CT47A4 PHKA1 OR4F17 PRAMEF27 C2CD4B ITGB1BP2 FRMD7 COMTD1 USP17L15 MESP2 CCNB3 OR4C16 BAGE5 RHOXF2 RPA4 TBC1D3F MBTPS2 H2AB3 ACTRT2 ANKRD30B P2RY10 MAP3K15 TARS3 CT47A11 CT47A6 USP17L10 DAZ3 HSFX4 VSIG4 DGCR6L FTSJ1 MAOA RADX TCEAL5 MBD3L4 KLF8 CT47A12 PLEC CKMT1B SPATA31D4 PWWP3B RIMBP3B SPDYE2 NPIPA1 ZFP92 FOLH1 DAZ4 TBC1D3G IDUA AFF2 GAGE2D TTC28 SCML1 DDT COL4A5 BEND2 CT45A9 SPIN2B F8A2 TKTL1 PRAMEF7 PRR20B NPY4R2 ELK1 ARSF CR1 WDR45 RPL39 PIR CBX6 IL15 ZNF429 TSPAN6 GRAP NHS TMPRSS11E LHFPL1 GLOD5 SLC10A3 OR4C13 GRIA3 BGN OR2T2 OR11H2 MGAM CDR2 POLR2J2 RAB40AL SHOX SLC6A14 GTF2H2 KRTAP1-3 CRHR1 GSTT1 PRR23D1 OPN1MW PRR23D2 TGIF2LY OR5D18 TCEAL2 ZNF257 CXorf51B TCEAL1 RLIM DIPK2B SIGLEC5 SRSF6 CNTN6 RPL10 HRH1 NPIPB15 EOLA1 UBL4A EIF1AY SNX12 NPIPB3 SPANXN5 JADE3 AJAP1 PIN4 CPXCR1 MAGEB16 ABCD1 PNMA5 CA5B HAUS7 VCY1B MICU2 ASMTL MED14 INTS6L FUNDC1 MBD3L3 TBL1Y GAGE12E KRTAP1-4 CNTNAP3B MOSPD1 PDXDC1 SCGB1C2 WASHC2A CDK16 F9 MPHOSPH8 GPRIN2 OPN1LW CTAG1A NXF3 RAP2C TP53TG3F ATP7A NBPF9 AWAT1 NOMO1 OR8U8 OR2L8 GPC3 ZCCHC13 OR8U1 MSN DMD METTL9 BEX4 GCNA SLITRK4 DAZ2 ATP6AP2 NBPF10 UTP14A PCDHA10 OR5I1 TMSB15B PSKH2 TMC8 PBDC1 MOSPD2 MAGEA8 CTPS2 TRIM49 TMEM191C LIPI PLAC1 NDST2 PAGE3 DLG2 ZFAT KRTAP4-1 FAM3A BTK TMEM191B AVPR2 OTUD6A NLGN4X CCT8L2 FAM50A ALG13 TPX2 UBQLN2 MAGEB6 TREX2 ZCCHC18 SAP18 CLIC2 TASL GOLGA6L2 EZHIP CT47A2 DEFB106A CCL4L2 SSX2 MAGEA6 SMIM9 USP17L18 RNF150 GAB3 RBMX2 ARHGEF9 PCDHA8 PGAM4 ZNF208 OR4C11 ZNF784 KRTAP9-3 MECP2 BCOR TMSB4X GEMIN8 TBC1D25 USP17L12 RNF113A PASD1 JPH2 GOLGA6L6 AWAT2 SYP DEFB106B ARHGAP36 USP17L2 PRPS1 RBMY1J ERCC6L RHD GPRASP2 USP17L20 KLHL4 USP14 ARL17B SRPK3 DEFB4B ST3GAL1 ZNF676 ZBED1 PRAMEF20 CXorf65 HSFY2 DEFB4A ZNF658 MAPT PABPC5 TBC1D3D GAGE8 SHROOM2 ARSD OR10AG1 TEX13B ARMCX3 FAM47B NUPR2 DNASE1L1 MRPS14 NYX TXLNG NDN TCEAL6 HDAC8 GDF10 CYBB PRKX TBX22 WAS KLHL34 OR8J3 ITIH6 ZNF705G PRY2 RS1 PDRG1 MAP7D3 MAGEB17 MYO16 TRMT2B KDM5C WDR44 IDS TSPYL2 SERPINA7 GPKOW KRT20 TCEAL7 UPK3BL1 HMGB3 AIFM1 A1BG RPS6KA3 PPP4R3C TSPAN7 OR4K2 GPRASP3 ATXN3L NBPF19 SMARCA5 SAT1 PAK3 HPRT1 RENBP HSD17B10 BEX3 PGK1 ZNF705D PHKA2 GAGE13 OR5W2 PJA1 CETN2 C1QTNF3 LRRC37A2 RAB9A TMLHE NAIP VCX3B PRPS2 CXCR3 EDAR TCEANC SBK3 DACH2 ATRX MXRA5 HSFX2 ARMCX5 ZDHHC20 BAHCC1 GPR143 DCAF8L2 ITM2A OR8H2 MBD3L2 ATP2B3 IL3RA SPRY3 LRRC37A YY2 KMT5A VEGFD VCL DEFB104A NCBP2L STH KRTAP29-1 TIMP1 OCLN CTAGE15 TRO EIF1AX CASK IL2RG OR8U3 NDRG1 MAGEA9 APC2 H2BW1 DCAF8L1 KRTAP16-1 FAM47C SPATA31D3 ZMYND11 NDP RBM11 PLXNA3 MAGIX TMEM35A FATE1 FAM135B PRR32 BEX5 RHOXF2B NBPF4 LRRC38 GPR101 AMELY SOWAHD PRAMEF13 CSF2RA TNFRSF13B USP17L24 RUMY4 RTL8C RBMXL3 GOLGA8F KRTAP4-8 PCDHA1 ARSL OR5J2 ZNF157 EBP USP51 AMER1 FMR1NB SKA3 PRRG3 MLF1 MPP1 ZDHHC9 HNRNPH2 CT45A2 KRTAP8-1 SLC38A5 AGAP5 ZNF503 CCDC117 ASPG ZDHHC11 PRR20A CD24 TCP11X2 RBMY1F CCL3L1 OR4A15 TSPY8 CLEC18C ZNF449 AKAP4 IL1RAPL1 IGBP1 SULT1A1 MAGED1 USP17L4 NEXMIF DDTL OR2T10 MAMLD1 EGFL6 GOLGA6L22 SLC16A2 SLC6A12 MID2 F8 SYNPO2L F8A1 CCNQ BCLAF3 ZNF98 CKMT1A RAB33A OR5T1 MCF2 APOBEC3A CHM ZNF43 VGLL1 CT45A10 CRLF2 FGD1 HGFAC STARD8 NDUFB11 TNR VCX AKAP17A DEFB103A RTL3 KRTAP3-2 TSPY1 ZCCHC12 GUCY2F HDAC6 SSX3 KRTAP3-1 RIMBP3C RRAGB RGN PCDHA4 PAGE4 CSHL1 CTAGE6 GRAPL CT45A8 HRNR PPIAL4D GTF2H2C UGT2B17 GFM1 REPS2 FAAH2 UPRT TSR2 SYNGR2 AR HCFC1 ANXA8L1 GAGE12I PORCN PDK3 OR4S2 NKAP MAGEC1 KRTAP4-4 USP17L25 OR4F16 FAM90A7 VCX2 SPANXN4 OR2T5 OR4P4 TBC1D3B PAGE5 GOLGA8S MPC1L PSG8 ZFX EOLA2 PNMA3 DEFB121 USP17L30 ZNF865 FRMPD3 SLC25A53 TBL1X CROCC DHRS4L2 MAGEA4 ZNF736 OR5M9 SCML2 DEFB107A RSPH10B2 TLR8 ZNF37A CASQ2 VMA21 ZBTB33 XBP1 USP17L7 PPP1R3F ZIC3 ZSWIM8 COL4A6 OR13H1 OR8H3 CACNA1F F2RL3 GSPT2 SSX7 ZNF579 KRTAP9-1 USP38 CCT6A NRK TMEM164 CSTF2 OR8H1 CT47A5 RTL8B TMEM185A CXorf38 FOXO4 NPIPB9 GJB1 DCAF5 ZXDA RAB40A SCART1 SEC24C LILRB3 RALGAPA1 DYNLT3 TARP PNPLA4 TP53TG3E CLCN4 CHCHD1 C2CD4A IRS2 XAGE1B DUSP9 BPY2B AGTR2 ANPEP SMPX EFHC2 DEFB119 TAB3 ZNF492 RBMY1A1 GPR50 POTEH AMY1B BCL11B THOC2 PDZD11
